Paper: PMC12873347
Source: Rummagene, which extracts columns of genes from supplementary tables. Genes are given as human symbols even where the study used another organism, and not in the table's order.

Column: 43856_2025_1335_MOESM1_ESM.pdf-5-Unnamed_7
Genes (13): DSG1 DSG3 ITGA6 TGM2 DSC3 COL17A1 COL7A1 EVPL TGM3 LAMB1 LAMA3 DST PPL

Column: 43856_2025_1335_MOESM1_ESM.pdf-5-Unnamed_8
Genes (17): ADH7 UGP2 DPYSL5 TGM1 PKP1 SERPINB3 DSG3 DSG1 TMPRSS11D ALOX15 SERPINB4 LRRC32 RARS2 PADI3 A2ML1 DSC2 SFN

Column: 43856_2025_1335_MOESM1_ESM.pdf-6-Unnamed_0
Genes (13): ADH7 TGM1 A2ML1 IL22 PADI3 IFNL1 IFNL3 SFN IFNL4 SERPINB3 SERPINB4 IFNA1 DSC2

Column: 43856_2025_1335_MOESM3_ESM.xlsx-Fig_2D-symbols
Genes (35): TGM1 OR4K13 LRRC32 IFNA1 RARS2 UGP2 AGO1 AKR1B10 GBP6 IFNA4 YWHAZ ADH7 TFAP2B IFNA2 SERPINB4 MMP1 SERPINB3 SDR16C5 NECAB1 DHRS4L2 UBE2E2 PKP1 DPYSL5 CALML5 SCGN TMPRSS11D TSC22D3 CD300E RNF125 AGO4 SYMPK PADI3 DDC SFN ALOX15

Column: 43856_2025_1335_MOESM3_ESM.xlsx-Fig_3A-variable
Genes (13): PADI3 SDR16C5 CALML5 SCGN TGM1 PKP1 SERPINB4 TMPRSS11D AKR1B10 ADH7 GBP6 SERPINB3 SFN

Column: 43856_2025_1335_MOESM3_ESM.xlsx-Fig_3B-Gene; 43856_2025_1335_MOESM3_ESM.xlsx-Fig_3B-Gene_name
Genes (19): SDR16C5 SERPINB3 DSG1 AKR1B10 SFN SCGN PPL EVPL TGM1 A2ML1 CALML5 GBP6 SERPINB4 PKP1 ADH7 TMPRSS11D PADI3 DSP DSG3

Column: 43856_2025_1335_MOESM3_ESM.xlsx-Fig_4A-symbols; 43856_2025_1335_MOESM3_ESM.xlsx-Fig_5B-symbols; 43856_2025_1335_MOESM3_ESM.xlsx-Fig_5C-Unnamed_0; 43856_2025_1335_MOESM3_ESM.xlsx-Fig_6_by_var-Unnamed_0
Genes (13): IL22 TGM1 SERPINB4 PADI3 DPYSL5 IFNA2 DSC2 ADH7 SFN SERPINB3 A2ML1 IFNA1 IFNA4

Column: 43856_2025_1335_MOESM3_ESM.xlsx-Fig_4B-Symbol
Genes (12): IL22 IFNA4 IFNA2 IFNA1 SFN SERPINB3 PADI3 DPYSL5 A2ML1 TGM1 SERPINB4 ADH7
